Paper: PMC7552928
Gene lists read by software from the paper's tables and supplementary files (Rummagene). Names were converted to human gene symbols, whatever the organism studied; row order is not kept.

Column: supp_mcs.a005678_Supplemental_Tables_.xlsx-Supplementary_Table_S2-Unnamed_4
Caption: Supplemental Material
Genes (469): YIPF2, BLM, KCNT2, XPNPEP3, MED13L, HSPA8, GALNT6, RAP1GAP2, PCDHGC4, MEF2A, PKLR, PDGFRB, SLC22A31, FLG2, RBFOX3, DRD5, AFDN, PCSK5, HAUS8, MAGEC1, TNR, FMN2, EMC10, KRABD3, KLHL6, LDLRAP1, FRMD4A, USP7, SYNCRIP, CYP26B1, UTF1, DNAH17, MIB1, PI4KA, FUZ, RALGAPB, TPSAB1, CSMD2, SP2, THBD, PNPLA6, GCNA, DNAAF1, APOBEC3D, USP51, MUC16, KCNH6, PCDH15, SLC49A3, C1QL2, ATP1A1, MISP, OR6C74, SEL1L, ZDHHC11, SARM1, TLN1, ARHGEF15, LTB4R, MUC17, TJP1, KATNIP, TMEM94, NHERF1, IGF2R, LARS2, RCSD1, LRP1B, IDE, TSPEAR, ARHGEF16, LPAR1, PTPRM, CWF19L2, CNGB3, SYNE2, NLRP3, ARHGEF40, NCAPG2, COQ8A, CHRNA4, PCDHGB1, AFF2, IFT140, LUZP2, MBNL2, DSC2, NSUN6, ERCC1, TPMT, SAGE1, USP10, THBS2, ROBO1, CHEK1, ZNF473, CYB5R1, MROH5, LRRC74A, ITIH3, NXPH4, DNAJA4, KIF21B, TRIM24, KRT79, ITPR1, MDM2, PSMA2, ZNF469, DRC8, KLB, DST, SPECC1, RWDD2B, ZNF256, SLC1A2, RNF149, ATP13A1, SRCAP, NKPD1, CRNN, CTTNBP2, BRWD3, TATDN1, MTOR, FAM193B, NECTIN4, SSRP1, ABRAXAS2, HSD11B2, SDK1, SLC37A3, NCOR1, ATP6V1A, ZBED8, SDR39U1, TNNI1, PLEKHD1, OR2A14, KCNN3, UBN2, WDR88, DCHS2, CYP11B1, ZNF226, NEURL4, MFAP4, KANSL1L, SCIN, IL10RB, LIPT1, PYGO1, AHNAK, GBP4, SEC11C, FSD2, PIK3C2G, LACTB, TPST2, STAB1, MYCN, ZNF135, PSIP1, OBSCN, TMEM156, AGBL4, CCDC24, ZNF763, HK3, VRK3, PTGIS, KCNH4, SH2D1B, RYR3, CACNA2D1, OR2T7, MXD3, ZNF850, SCARF2, AKAP13, CA9, PLEKHG4B, SMARCA2, COL6A3, RP1L1, OCRL, MST1, AMH, KBTBD13, CAPN6, SAMD9, PREX1, GART, ITGB6, ADAMTSL1, GSPT1, SARDH, KLHL12, ITPRIPL2, KRTAP10-2, CLPX, OR2T27, FARSA, TOPAZ1, NUP214, HSD17B4, MYO7B, BAIAP2, DDX46, DNAH10, NUMA1, ADCY9, AMER3, ARID5B, CELSR3, ELAVL1, ZDHHC14, TNFRSF13B, TTC3, SPMIP4, FAM171A2, MADCAM1, LGALS3BP, COMMD9, TIMP2, RFX7, ZMYM4, ABI3BP, SUPT6H, KRTAP4-9, SCN2A, DAGLA, SRPX, MUC19, CHPF, DYNC2H1, RIPK1, RPL3L, HCFC1, PHB1, ARHGEF5, MED23, ICOSLG, TRIM41, LRRC3C, BRIP1, PHEX, LEKR1, PRB4, ZNF665, ECHDC1, TLE4, PSD, FSAF1, CIAPIN1, TNFRSF6B, APPL2, ZNF28, TAF2, ZNF510, RHOBTB1, MON1A, KIF19, NLRP6, PFDN1, SENP7, FANK1, TMPRSS15, MAGED2, ADGRA3, PNMA2, PLD2, ZNF500, CRX, OTOP1, EZR, KLRC3, PRDX4, TBC1D23, RIPOR3, CAPN11, EFCAB5, CRISPLD2, PRR33, JAK1, KIF18A, RAI1, NINJ2, KRT36, DDB1, PPP2R3C, GSE1, INTS1, XPNPEP1, MBD5, PIKFYVE, CTSZ, SLC22A7, FZD9, CACNB2, HTT, PLCD3, FUBP3, HNRNPM, TRDMT1, WDR45B, GALNT5, CPN2, CDH23, CAPN15, AEBP1, KRTAP10-6, CEP72, CYP2A13, NRCAM, SLC38A11, WDR35, LCN12, UBE2U, ARHGAP1, GRXCR2, IFI27, ARHGAP29, YBX3, EIF5A, IGFN1, ODF2, BCL9L, ARF3, DGKZ, RPL22, SLTM, CALD1, HECW1, FLII, PDLIM5, OR8B4, MAP3K3, SLC45A4, FAM110C, TAS2R43, AKR7A3, CES4A, LIPE, RPA1, KRTAP19-5, ATP11C, ZNF761, PASD1, ZNF552, ZC3H4, CACFD1, NOTCH1, FFAR4, TNMD, MED12, ZC3H3, GATA2, TPSD1, MMP10, HSPA12B, CWH43, POLR2A, KRT10, KPLCE, FKBP8, NTM, SLC4A7, SORBS1, NBPF3, SMC5, DNAH3, SEMA4A, SPTA1, GJA9, DCTD, ZBTB46, PABPC4, MGAT3, ACTN4, MAGEB17, TPM4, ARID1A, KIAA1217, PRR12, PLA2G4A, WDFY3, PLEC, ZEB1, ZNF419, EXT2, SRC, PCNX4, TMEM259, AKR1B15, IGDCC3, PRKDC, CHD1L, DENND4B, FAM149A, ADGRG4, PARP4, B3GALT6, MC4R, DHRS4, ARPC5, UGGT1, RINT1, UPF3A, ZCCHC3, PSMA3, TRANK1, DIDO1, HSF1, ESR1, RNF148, USP44, SHROOM3, CHD6, PBRM1, RASGRP3, SLC6A19, BLTP3A, PTPRU, DPP8, OR2T2, HNRNPCL2, MLLT6, TRPM2, FAM9A, CCM2L, GRK3, TRIM67, HUWE1, ACTL10, LENG9, GLYR1, GRHL1, FHIP1B, POC5, ZNF100, GPNMB, GRIK2, CRYBA1, ARMCX4, PARVB, LAMA3, AGO1, ZNF534, FAM107B, RB1, ACAN, PCDHB10, DARS1, LMNB2, CCDC88C, VPS45, OR4C6, GPX4, OR4N4, ZSWIM9, KIF1B, RIF1, BBS7, TMEM44, FAHD2B, NR3C1, OR56A4, ANKRD13A

Column: supp_mcs.a005678_Supplemental_Tables_.xlsx-Supplementary_Table_S2-Unnamed_15
Caption: Supplemental Material
Genes (468): TPST2, HSPA12B, SMR3A, ZBTB40, IER3IP1, ZCCHC3, TRIM24, ZBED8, RIPOR3, PHF2, PCDH15, ABCG1, RIPK1, INTS1, MBD5, TAF2, DYNC2H1, MST1, ABI3BP, HUWE1, ELFN1, ZEB1, MED26, ADGRG4, IGDCC3, LAMA3, FMNL2, LRRC3C, SENP7, ATP1A1, GART, IFT140, DNAJA4, KRTAP19-5, LIPT1, AFF1, FFAR4, SAGE1, CACNB2, MROH2A, PARVB, KLRC3, OTOP1, FAM171A2, BBS7, THBS2, MUC2, PDLIM5, NINJ2, CRISPLD2, AGO1, ARHGEF16, FOXN4, WDR88, DAGLA, GLYR1, EIF2S3B, RPL3L, SLTM, MMP25, DST, PCNX4, DCTD, NCAPG2, ITPRIPL2, IDE, CYP26B1, EBF3, NCOR1, AFDN, FAM149A, FARSA, ZNF28, CNTF, LEKR1, KCNT2, IFITM3, PRB4, SIGLEC10, CCDC88C, SRC, IFI27, PYGO1, DGKZ, AKR1B15, GPX4, SEL1L, MEN1, ARHGEF40, ARHGAP29, TATDN1, PRR33, RNF149, GATA2, ICOSLG, KIF21B, AEBP1, SDK1, PRKDC, CD151, SMC5, CERS5, ARHGEF28, RWDD2B, TJP1, YBX3, FRMD4A, MON1A, AFF2, DNAH17, C10orf143, MAGED2, CTSZ, RFX7, TNR, ARID1A, SLC4A7, CAPN11, PPP2R3C, RAP1GAP2, LGALS3BP, CHD6, LMNB2, KRTAP10-6, ZMYM4, PTGIS, PSKH1, TTC3, MIB1, SARM1, SLC22A7, TPSD1, ZC3H4, KLB, EPHX1, RIF1, SYNGR1, XPNPEP3, TMEM94, MXD3, KRABD3, KCNN3, ARID5B, PIKFYVE, ROBO1, CEP72, POLR2A, ARHGEF5, NR3C1, ADCY9, LRP1B, PDGFRB, PSD, KIF19, ZNF18, YIPF2, PTGS2, PLEKHD1, ACTN4, RHOBTB1, LMBR1, SCN2A, SEMA6B, MAGEB17, TLE4, NKPD1, AGBL4, RINT1, ZSWIM9, NSUN6, KLHL12, CWH43, TMPRSS15, KHSRP, SRCAP, SMARCA2, PLCD3, FAM193B, PRB2, OR6C74, NLRP6, CRX, SAMD9, DSC2, RYR3, OCRL, PAK2, MROH5, FSAF1, ESR1, OR2A14, PCDHGC4, UGGT1, MED23, MEF2A, RNF148, NPFF, HSF1, PLEC, LRRC14, CLPX, ARHGEF15, KIF1B, PLEKHG4B, POU2F3, CALB2, DDX11, GRIK2, DDX46, MMRN2, MGAT3, ARPC5, SYNE2, OR56A4, NHERF1, MADCAM1, SEC11C, CNGB3, ITGB6, AMH, TPMT, FRMPD3, PARP4, KRT36, EXT2, DAPK1, ADGRA3, CRYBA1, CSMD2, SORBS1, AIRE, RASGRP3, PSIP1, BLM, CCM2L, ATP13A1, RPL22, INTS3, KANSL1L, ARID4B, SLC45A4, WDR35, DARS1, MC4R, PCSK5, CAPN6, C1QL2, SYNCRIP, RYR1, KIF18A, PABPC4, FLII, GALNT6, DRD5, OR4N4, EFCAB5, GSE1, ITPR1, ELAVL1, SPECC1, FASTK, NUP214, MX1, MBNL2, TMEM44, ARHGAP1, HK3, PSMA2, RNLS, KCNH4, SLC38A11, ADAMTSL1, CHEK1, SSRP1, LEF1, HSD17B4, CTTNBP2, GRK3, SLC1A2, DNAH3, HECW1, CIAPIN1, SAXO5, PRR12, WDR45B, WDFY3, KIAA1217, SHROOM3, ABRAXAS2, ZNF469, DCHS2, ATP11C, PIK3C2G, COL6A3, PLD2, KCNH6, DDB1, TRDMT1, GSPT1, FANK1, FAM110C, HSPA8, PSMA3, MGAT1, JAK1, ZNF500, ZNF365, NLRP3, GALNT5, KCNQ3, IL10RB, CHPF, HYI, POM121, COMMD9, VSIG4, HSD11B2, FZD9, OBSCN, SRPX, NUMA1, EZR, MT1H, CWF19L2, OR4C6, GRXCR2, EIF5A, SEMA4A, PTPRM, MYO7B, TRPV6, SLC46A3, RPA1, ANKRD13A, SLC49A3, CES4A, WNK2, MYCN, PBRM1, PNMA2, ECHDC1, BLTP3A, HAUS8, RALGAPB, MUC19, USP10, MMP10, ZC3H3, UPF3A, DRC8, UBN2, LRRC74A, PLA2G4A, ERCC1, PREX1, GJA9, ASIC1, ZNF208, HNRNPM, DIDO1, GPNMB, FAM107B, SP2, ZNF763, CACFD1, UGT1A9, MED12, ARF3, TNMD, MISP, DCAF5, PTPRU, MAP3K3, FUZ, SPMIP4, TRANK1, KRT79, BCL10, SDR39U1, MFAP4, NTN3, NEURL4, TIMP2, MDM2, PLA2G4C, FHIP1B, APPL2, ZNF7, GRHL1, TRIM41, GBP4, FANCE, PRRT3, KCNAB2, PASD1, ZNF510, FSD2, DTNA, ZDHHC14, TNNI1, USP44, NUP58, DNAH10, BRWD3, FKBP8, HTT, PHEX, TMEM259, NXPH4, CYB5R1, CCDC24, CALD1, MUC6, AMER3, ACSBG1, HNRNPCL2, MED13L, USP7, ECE2, OR2T27, BRIP1, LCN12, NFKBID, AHNAK, PKLR, PCDHGB1, PHB1, DENND4B, CCDC74B, GOLGB1, LUZP2, ZNF226, TNFRSF13B, USP51, CAMTA1, TMEM156, RB1, SPATA13, RAI1, LIPE, UBE2U, ANKRD40, XPNPEP1, CHD1L, ZBTB46, LACTB, FAM9A, ARMCX4, DCAF8L1, SCIN, SPTA1, SGSM1, VPS45, TTC6, POU3F3, ITIH3, SARDH, LENG9, CPN2, IGF2R, KRT222, MAN1B1, PNPLA6, OR8B4, KRT10, BCL9L, PFDN1, KLHL6

Column: supp_mcs.a005678_Supplemental_Tables_.xlsx-Supplementary_Table_S2-Unnamed_26
Caption: Supplemental Material
Genes (735): ADAMTSL1, ITGAV, LAMA1, TTC28, FANK1, MAGED2, PABPC1, CATSPER1, RBBP4, MYOF, GARIN4, FARSA, BRIP1, TMEM259, DST, WDR45B, RPS6KA4, KDM5B, APBB2, CCDC88C, DIDO1, ATP1A1, MMP26, COMMD9, PPP2R5C, TAS2R46, TNFRSF13B, GRHL1, ZNF202, SLC22A6, TMEM132D, MUC5AC, MUC2, TNRC6C, RNF213, NASP, NPRL2, SMARCA2, SARM1, OR2A7, FSD2, IL10RB, LUZP2, TMEM44, BRD3, CHPF, YIPF2, NCOA6, RNF148, AP3S1, DSC2, TUBG2, VASH1, FAM193B, KLRC3, CATSPERT, AGO1, WNK3, PCLO, IMPDH1, ARHGEF15, SAXO6, OGFOD3, NCOA4, MINDY1, ARHGEF40, COL6A3, MORN5, BLM, CHEK1, NUP214, GJA9, SCN2A, KMT2D, AXIN2, SNX8, ZNF579, ABCA12, OR5H14, NPHP4, ARPC5, ANKRD13A, LNPK, PAK2, HTT, MON1A, CTBP2, CDH23, APPL2, CEP72, ZNF510, FSAF1, GRK3, KIF5C, KDM5A, HSD17B2, CACNA1I, NHERF1, CHTOP, DARS1, PLCD3, SH2D3C, FRMD8, TNMD, SGCA, SORBS1, CTSZ, CACNB2, BAZ1A, PSD, CUX1, KIF21B, ESPNL, SDR39U1, ESR1, TMEM252, MROH5, SRCAP, MUC6, OCRL, MBD5, CLEC18B, ITGA11, ZDHHC17, ITPRIPL2, ITIH3, KCNH6, TSPAN11, VPS45, PASD1, IGDCC3, HAUS8, PIKFYVE, DDX46, SAGE1, SMOX, ABLIM2, CCM2L, KRTAP10-2, SNTB1, LRP1B, ZNF676, MTR, CES4A, TH, LAMA3, MGAT4B, MYO15A, PRB1, MADCAM1, CLIP2, HHIP, ZDHHC14, DNAH17, PDE4D, ENTPD2, WDR88, MRPL15, C1QL2, OR4C6, EZR, ISG20L2, SIPA1L3, ZSWIM9, SPTY2D1, RIPOR3, PLEKHD1, THBS2, COL9A3, CDC25B, PRKD2, UBQLN4, MGAT3, IRX6, ARHGEF5, TRIM73, PIWIL3, DCDC1, KMT5A, MAPK4, LIPE, PLCL1, ZFYVE26, ADCY9, MAEA, EXT2, STS, RINT1, THBS1, GRIN2C, FFAR4, TIMP2, GLYR1, NEB, LRCH3, RAP1GAP2, ATP5MJ, TYW2, RALGAPB, DNAH3, UBN2, KCNN3, RIF1, FZD9, BUB1B, PNMA8B, KRTAP5-5, OR2S2, NLRP3, ALPP, TFF2, DPP8, TNK2, ZFYVE19, TESC, AGBL4, MYO1B, FRMD4A, TOPBP1, WDFY3, GAPDH, RRAD, COG4, FBN3, HEPH, SAMD9, ZNHIT6, PLEKHA6, SPTA1, XRN1, NXPH4, DIP2A, PRR33, MAMLD1, SLC25A5, BMP6, ARHGAP1, GSE1, ZBED8, GLI3, LAMA5, COL20A1, MFAP4, APTX, EIF5A, RAB11FIP5, ROBO1, ELAVL1, CTTNBP2, KDM4B, LACTB, PCNX4, KIF19, ACTN4, PRB4, TRAPPC12, STAB2, SLC38A11, GOLGA2, SEL1L3, ALDH4A1, OR2A14, TPST2, GRXCR2, ZBTB46, CDC14B, BMP2K, MAN2C1, KMT2B, TOGARAM1, GRHL3, NEDD9, IFT140, EVPLL, PROX1, CTDP1, TP53, LAD1, DNAH9, UTS2B, EPHX3, PHAX, EFCAB5, ZNF865, NUCB1, BCL9L, MED13L, GNAQ, ALMS1, PKLR, PHB1, NSD1, USP51, BOD1L2, PRX, KLRG1, RAD9A, OTOP1, ERCC1, PROZ, CYP26B1, LIAT1, TCF7L1, BBS7, PCDHA7, DSPP, MUC16, KRTAP19-5, RYR3, ARID1A, SPATC1L, INHBE, PRDX4, MEF2A, CYP11B2, MED23, LGALS3BP, IFITM3, PCDHB10, NPEPPS, TRIM69, CCDC24, RPAIN, LARP1, PDLIM5, REPIN1, FLT4, MAZ, FAT1, RGS11, ZNF419, LDLRAP1, CHD6, ADGRG4, LMTK1, TMPRSS15, FAM186A, ITGB6, SPECC1, KANSL1L, RNF149, C1QTNF9, PRPF40A, NSUN6, ACAT1, PLA2G4A, AGBL3, ABI3BP, TNNI3, ALK, NOS1AP, CWH43, ABCE1, UBC, PSMA2, MC4R, KISS1R, FMNL2, KLHL6, TNNT3, RNASEH1, SH2D1B, ZNF226, BRWD3, ADGRA3, PCDHA9, DCTD, KRT4, ENPEP, RASGRP3, CHD1L, NUMA1, LRRCC1, MUC13, FCGBP, HGFAC, DDB1, RNF145, GATA2, CCDC62, ZNF536, ITPR1, OBSCN, DGKZ, SSRP1, UPF3A, EML2, OR6Y1, NKPD1, PLA2R1, LMNB2, MAN1B1, CDK6, OR8B4, CAPN6, GALNT6, HRNR, KIF18A, PYGO1, PCSK5, MSTO1, ABRAXAS2, DRD5, RPL3L, PCDHA13, TPSD1, GPX4, PBX1, ALOX12, KRTAP10-7, LRFN1, FAM169A, USP7, NCOR1, HK3, TRDMT1, SMIM24, MST1, ARMCX4, RELA, PROSER2, WDR35, COL4A1, KLHL26, DRC8, FKBP8, AEBP1, SETD1A, ABCD4, OLFML2B, TLE4, USP10, FMN1, TNNT1, SLC1A2, TNNI1, MBNL2, AHNAK, ZEB1, MGAT5, RIBC1, HSPA8, UBE2U, PTPN12, TTC17, HECW1, GALNT5, CEP250, EPHB6, SYNJ2, RPL22, EXOC7, DHRS4, ISOC2, TYRO3, POF1B, CDHR3, HMCN1, CYP2A6, MLLT3, TBP, POLR2A, RIPK1, TRIM41, NCOR2, DNAJA4, YDJC, TPMT, PARP4, KHNYN, KRTAP3-3, ASPH, C11orf52, TTC3, HNRNPM, ARF3, FBLN7, TPSAB1, NCAPG2, CASKIN2, EGF, POM121, FILIP1, SLC2A11, ZNF567, KCNT2, MAML3, WIZ, KRT10, KRTAP4-6, HDGFL2, SEL1L, TTLL13, NEURL4, MSI1, RBMXL1, ZMYM4, PLEC, KRT5, PSIP1, SEMA4A, THSD7B, TJP1, ZNF778, PSTPIP1, ECHDC1, SNRNP200, OCM2, TUFT1, RAI1, MUC19, EYS, CABS1, ICOSLG, SARDH, AMOT, PTPRM, SCNN1D, QRICH2, PPP1R1B, SDK1, GPX1, USP6, NR5A2, ARHGAP20, HSPA12B, ZNF33B, TFAP2C, PCDHGB1, ARHGEF16, MANSC1, XPNPEP1, GXYLT1, MAML2, FGD5, OR2T2, FMNL1, PDGFRB, MUC3A, KRT36, ZNF763, USP44, ZNF407, MED12, PLIN5, KRT80, KRABD3, CNGB3, CDH17, ARID5B, IGFN1, KIF1B, SMAGP, HSD11B2, UGGT1, AKNA, LRR1, ACACA, HNRNPCL2, ESPL1, ZC3H3, ARHGAP32, LRRC45, MYCN, FAM107B, NINJ2, ADAMTS17, SAMD3, TMEM156, BRCA2, GIMAP1, NFXL1, MUC4, PABPC4, ZC3H4, PTGIS, MMP10, SPMIP4, SHROOM3, CIAPIN1, ZSCAN2, ZCCHC3, FMN2, NLRP6, ZNF99, NEGR1, CDC42EP4, MYO5B, KRT79, TMEM82, PTPRU, GART, AP2M1, PLCD1, CDH24, MAGEB17, HAVCR1, FUBP1, GSAP, HELZ, DDX11, AR, TSC2, BLTP3A, SPRED3, ANK2, GSPT1, PBRM1, CWF19L2, FHIP1B, PRR12, KIAA1217, PCARE, YBX3, ZDHHC11, AGRN, DYNC1H1, ACE2, KLHL1, SPNS2, PCDH15, COL4A6, LIPT1, PLEKHB2, PFDN1, SLC4A7, RWDD2B, PPP2R3C, DEF8, INTS4, CYP11B1, RFX7, CCDC137, KLHL12, FLII, MSMP, ATXN7L2, ZNF275, MAP3K3, PRDM1, ARHGAP29, OR56A4, PNPLA6, OR4N4, KIAA0232, SNX15, GPNMB, NLRC3, SYNE2, LRRC9, ALPG, FAM110C, CLCN3, ANKRD36C, MISP, UBE2E1, MAPRE3, TOP2A, FAM171A2, GOLGA6L2, KRTAP5-7, CHTF18, HUWE1, PREX1, PTPRF, LCN12, ARMC9, BCLAF1, AMH, PHGR1, LENG9, FGG, SP2, MDN1, DENND4B, CRYBA1, FAM9A, CAPN11, CSMD2, MYO7B, TTYH3, RPL19, IRF4, AKAP8, GLI2, GRIK2, AFF2, CLEC2D, RUNX1T1, PCDHA6, ADD3, HSF1, FAM149A, FRG1, PCDHGC4, RB1, IRAK4, TRIM24, DCHS2, CPN2, SCAPER, KHK, TAF1, HSD17B4, ATN1, DCN, DISC1, CHKA, SMC5, CRISPLD2, ZNF644, CRHR2, PYGB, IDE, CDC27, ZFP1, ZNF208, JAK1, IGF2R, LY6H, ZNF843, TRANK1, RBMX, SEC11C, CRX, OR6C74, ZNF469, GBP4, SRPX, PGLYRP1, ASB17, MUC12, FMO4, EPN2, TAF2
